Paper: PMC9950657
Source: Rummagene, which extracts columns of genes from supplementary tables. Genes are given as human symbols even where the study used another organism, and not in the table's order.

Column: main.nxml--Gene_name
Caption: purchased from Santa Cruz Biotechnology Inc. (Dallas, TX, USA). All primers for PCR analysis (**Table 1**)  Primer sequences for qPCR analysis of human genes and miRNAsKLF4OCT4MMP2VEGFEPAS1PHD1PHD2PHD3ACTBmiR-181a-2-3pmiR-2278U6
Genes (9): KLF4, EGLN2, MMP2, EGLN3, POU5F1, EGLN1, VEGFA, EPAS1, ACTB
